Source: Rummagene, which extracts columns of genes from supplementary tables. Genes are given as human symbols even where the study used another organism, and not in the table's order.

Genes (13): OTX1, SOX13, OLIG3, IRX5, MESP1, GBX2, HOXA1, RARB, FOXB1, PDXP, LEFTY2, FGF3, WNT2
Column: 1755-8794-6-2.nxml--Gene_symbol
Caption: global test. The "neural plate/tube" embryonic structure gene set had the highest FDR-corrected p-value (1.**5**)  The neural plate/tube gene setHOXA1GBX2FOXB1OLIG3RARBSOX13WNT2LEFTY2MESP1FGF3IRX5OTX1PDXP

Paper: PMC3572439
